Paper: PMC9560608
Source: Rummagene, which extracts columns of genes from supplementary tables. Genes are given as human symbols even where the study used another organism, and not in the table's order.

Column: pcbi.1010577.s002.csv--x
Caption: genes using the data-driven cutoff, and the full list of genes is reported in **S1 Table**  Differentially expressed genes in Yan selected by IMPACC.(CSV)  Click here for additional data file
Genes (431): SPCS1, CFAP58, DCAF4L1, VAV3, AIMP2, NKAIN2, H1-8, ZAR1L, IL23R, NLRP4, FTCD, PRR5L, SLC45A3, CCDC146, SLC1A3, DCDC2, ZP3, TSPEAR, NLRP11, LRRC4, TGIF1, ZFP36, SLC6A5, TRPA1, AFAP1L2, PHEX, SPMIP5, TMSB4Y, PRAMEF9, ZFP42, LRATD1, CNRIP1, FAT2, THBS4, PIWIL2, BCAT1, TRIML2, PRAMEF6, ZAR1, TBX5, CCDC15, CDK15, COL22A1, ZP2, BIN1, PHACTR3, WDR77, IL17B, HCN4, ZP4, TAS1R1, SYTL3, PRKCG, LEF1, SCD, KLK11, KITLG, DOCK2, LRRK1, SAPCD2, ZNF502, FBXL22, CHRFAM7A, H2AZ1, NSA2, ATP5MC3, GABRP, ANXA3, SIRPA, SDS, FOXG1, AKR1C2, RSPH10B2, NLRP9, GRIN2A, CKS1B, FIGLA, CPEB4, TAS2R39, ITGA4, CYCS, RBFOX1, SLC6A11, DNAH10, TIMM13, FHOD3, CBFA2T3, TP53TG3, TUBB, DUSP18, MOS, ACTB, STK32B, CPED1, GPR39, SLC2A3, GPR143, SUN3, SLC5A11, TAFA3, PABPN1L, TRIM77, DAB1, OSBPL5, DUXA, TMEM163, NLRP13, NXPH1, CCDC148, IRF8, LHX2, THRB, DAZL, SAXO1, DGKI, HPGD, ENG, CD83, ZIM3, OR1E1, NLRP7, MAK, UNC13C, S100A11, ZNF223, ACTL8, ZNF280B, GATA6, LARGE2, CLC, SPMIP9, PDK4, SLC29A4, CCR3, YBX2, CTRB2, KLHDC7A, OR2M3, PDE6C, ATOSA, PRDM16, ZNF679, AOAH, ABCB4, TEX14, SLC8A2, GRIK2, PCP4L1, HPSE2, NECTIN3, LMO7, SQOR, PLA2G4C, MRPL12, FBXO27, TSPAN5, REG1B, TESC, OOSP2, ARF1, MGAT5B, PDE8B, NPM2, GPR158, PLIN2, GCNT3, ACOT11, TCL1A, TMEM92, CAPN13, DEPDC7, WEE2, GTF2A1L, CTCFL, MRC1, CBLN1, CRIP1, XIRP2, EID3, CSGALNACT2, KCNJ2, ZFPM2, EIF4E1B, PRDX1, ERC2, ZNF479, ZP1, DCT, MAP3K3, PATL2, HABP2, TPRX1, GPR137B, GDAP1, COL6A6, LRRC3B, PTH2R, MYH15, IFITM3, TCF24, FAM167A, TEX19, GDF9, PLEKHB1, DAW1, SAMD4A, ZNF10, ZFR2, HTR5A, FSTL4, TMEM200A, NEFM, TAFA2, PCDH11X, KHDC3L, DNMT1, EMX1, FAM13A, PPP1R3D, H1-7, ALOXE3, DDX4, CCDC27, TTC29, LIPE, NPY1R, ZNF280A, HDAC9, RIPOR3, RHEBL1, SLC16A6, IRX3, GLYATL1, DENND11, RARRES2, JAG1, PTPRN2, HRG, EIF4A1, TPM4, TMEM169, S100A14, R3HDML, LCP2, KPNA7, CRYGB, STK31, ASTL, HOXA7, NLRP5, PRR15, FMN1, TAFA4, CACYBP, GRM7, HAP1, TRIM9, HHAT, HNF1A, BTG4, RSPH10B, CCNO, TOX2, ERG, RND1, SRSF3, SAP30, TLE6, C1QBP, CDH5, NRAP, KIF26B, IRGM, EIF2AK1, PADI6, TLL1, HTR2A, CUX2, OR1N1, REC114, ITPRID2, IQUB, ADCY5, PGAM1, JPH3, SGMS2, PCLO, HAL, OTX2, DHX58, WHRN, LMOD3, SIX6, DCHS2, AURKC, ZNF487, FAM228A, NFATC1, IFITM2, UQCRFS1, PRICKLE2, CSF1R, KLF2, ACCSL, CD36, TRIM36, ATP5PB, TRIM42, RASA3, NID1, FAM135B, ZNF215, NLRP14, FGD5, ZNF135, SUSD6, ISG20L2, RIIAD1, THRSP, ANXA2, PLVAP, SUPT20HL2, MAB21L2, CPEB1, RPH3A, UPB1, CCND2, DPRX, PKD1L3, AKR1C3, C6orf52, TUBB8, E2F6, MAP3K7CL, IRAG2, TDRD1, HDC, OR51E1, TACR3, TUBA4B, CKMT2, ABCC6, GUCY1A2, ZC2HC1B, PGAM4, C5, OR1E2, LMO3, BCL2L10, PRSS8, RSPO2, NR2E1, IL17C, TOGARAM2, CLEC10A, CIART, ELAVL2, FGF14, SPDYC, MAGEA4, PRAMEF20, EBF2, ZNF735, COL15A1, TNFSF13, CLIP4, ALOX15, WFDC2, SYTL2, BMP15, CTRB1, TENT5C, ZBTB16, DNAI7, PPP2R2C, SACK1E, TIFA, ZDHHC8, ULK2, FUOM, TCL1B, USP2, BAHCC1, HMCN1, LDHB, MFSD2A, ATP6V1B1, SLCO3A1, IGF2BP1, HVCN1, BTN1A1, ELL3, FAM151A, SOST, ADAD1, TP53TG3B, BAALC, ARID1A, KHDC1L, SRY, OLIG1, CTSO, TIGIT, CACNA2D1, UCHL1, KLF12, F13A1, DNMT3L, MCTP1, CXADR, SAA1, ADRA2B, TOX, SRSF2, MSRA, PRAMEF15, RASSF5, TAFA5, LYPD1, TUBA4A, LAMA1, ZHX2, PLIN5, PRAMEF17, FKBP6, ERBB4, ALDH1A2, ZNF79, COL28A1, FAM81A, NKD1
